Paper: PMC13806347
Source: Rummagene, which extracts columns of genes from supplementary tables. Genes are given as human symbols even where the study used another organism, and not in the table's order.

Column: v1.xml-Table_4-aij
Genes (5): C2 C3 C4A C5 PSMD1
